Source: Rummagene, which extracts columns of genes from supplementary tables. Genes are given as human symbols even where the study used another organism, and not in the table's order.

Genes (13): RPS19 GAPDH PTH1R SMO GLI1 COL2A1 HPRT1 RUNX2 ACAN SDHA GLI2 GLI3 PTCH1
Column: JSP2-2-e1071-s001.docx-0-Genes
Caption: and transcription factors GLI1, GLI2, and GLI3 was performed and analyzed as described previously3 (**Supporting information 1**)  Supporting information 1 Primers used for quantitative PCR of canine samples  Click here for additional data file

Paper: PMC6920702
